Paper: PMC8268251
Gene lists read by software from the paper's tables and supplementary files (Rummagene). Names were converted to human gene symbols, whatever the organism studied; row order is not kept.

Column: 12935_2021_2073_MOESM2_ESM.xlsx-Additional_file_2-gene
Caption: the transcriptome data from these two datasets and integrated data by R program (http://www.r-project.org/webcite) v4.0.**2**  Additional file 2. 217 autophagy-related genes expressed in CC
Genes (217): AMBRA1, APOL1, ARNT, ARSA, ARSB, ATF4, ATF6, ATG10, ATG101, ATG12, ATG13, ATG14, ATG16L1, ATG16L2, ATG2A, ATG2B, ATG3, ATG4A, ATG4B, ATG4C, ATG4D, ATG5, ATG7, ATG9A, ATG9B, ATIC, BAG1, BAG3, BAK1, BAX, BCL2, BCL2L1, BECN1, BID, BIRC5, BIRC6, BNIP1, BNIP3, BNIP3L, CALCOCO2, CAMKK2, CANX, CAPN1, CAPN10, CAPN2, CAPNS1, CASP1, CASP3, CASP4, CASP8, CCL2, CCR2, CD46, CDKN1A, CDKN1B, CDKN2A, CFLAR, CHMP2B, CHMP4B, CLN3, CTSB, CTSD, CTSL, CX3CL1, CXCR4, DAPK1, DAPK2, DDIT3, DIRAS3, DLC1, DNAJB1, DNAJB9, DRAM1, EDEM1, EEF2, EEF2K, EGFR, EIF2AK2, EIF2AK3, EIF2S1, EIF4EBP1, EIF4G1, ERBB2, ERN1, FADD, FAS, FKBP1A, FKBP1B, FOS, FOXO1, FOXO3, GAA, GABARAP, GABARAPL1, GABARAPL2, GAPDH, GNAI3, GOPC, GRID1, GRID2, HDAC1, HDAC6, HGS, HIF1A, HSP90AB1, HSPA5, HSPA8, HSPB8, IFNG, IKBKB, IKBKE, IL24, IRGM, ITGA3, ITGA6, ITGB1, ITGB4, ITPR1, KIF5B, KLHL24, LAMP1, LAMP2, MAP1LC3A, MAP1LC3B, MAP1LC3C, MAP2K7, MAPK1, MAPK3, MAPK8, MAPK8IP1, MAPK9, MBTPS2, MLST8, MTMR14, MTOR, MYC, NAF1, NAMPT, NBR1, NCKAP1, NFE2L2, NFKB1, NKX2-3, NLRC4, NPC1, NRG1, NRG2, NRG3, P4HB, PARP1, PEA15, PELP1, PEX14, PEX3, PIK3C3, PIK3R4, PINK1, PPP1R15A, PRKAB1, PRKAR1A, PRKCD, PRKCQ, PTEN, PTK6, RAB11A, RAB1A, RAB24, RAB33B, RAB5A, RAB7A, RAC1, RAF1, RB1, RB1CC1, RELA, RGS19, RHEB, RPS6KB1, RPTOR, SAR1A, SERPINA1, SESN2, SH3GLB1, SIRT1, SIRT2, SPHK1, SPNS1, SQSTM1, ST13, STK11, SUPT20H, TBK1, TM9SF1, TMEM74, TNFSF10, TP53, TP53INP2, TP63, TP73, TSC1, TSC2, TUSC1, ULK1, ULK2, ULK3, USP10, UVRAG, VAMP3, VAMP7, VEGFA, VMP1, WDFY3, WDR45, WDR45B, WIPI1, WIPI2, ZFYVE1

Column: 12935_2021_2073_MOESM1_ESM.xlsx-Additional_file_1-Symbol
Caption: We obtained a list of 232 human autophagy genes, as shown in Additional file **1**  Additional file 1. 232 autophagy-related genes from HADb
Genes (221): AMBRA1, APOL1, ARNT, ARSA, ARSB, ATF4, ATF6, ATG10, ATG101, ATG12, ATG13, ATG14, ATG16L1, ATG16L2, ATG2A, ATG2B, ATG3, ATG4A, ATG4B, ATG4C, ATG4D, ATG5, ATG7, ATG9A, ATG9B, ATIC, BAG1, BAG3, BAK1, BAX, BCL2, BCL2L1, BECN1, BID, BIRC5, BIRC6, BNIP1, BNIP3, BNIP3L, CALCOCO2, CAMKK2, CANX, CAPN1, CAPN10, CAPN2, CAPNS1, CASP1, CASP3, CASP4, CASP8, CCL2, CCR2, CD46, CDKN1A, CDKN1B, CDKN2A, CFLAR, CHMP2B, CHMP4B, CLN3, CTSB, CTSD, CTSL, CX3CL1, CXCR4, DAPK1, DAPK2, DDIT3, DIRAS3, DLC1, DNAJB1, DNAJB9, DRAM1, EDEM1, EEF2, EEF2K, EGFR, EIF2AK2, EIF2AK3, EIF2S1, EIF4EBP1, EIF4G1, ERBB2, ERN1, ERO1A, FADD, FAS, FKBP1A, FKBP1B, FOS, FOXO1, FOXO3, GAA, GABARAP, GABARAPL1, GABARAPL2, GAPDH, GNAI3, GOPC, GRID1, GRID2, HDAC1, HDAC6, HGS, HIF1A, HSP90AB1, HSPA5, HSPA8, HSPB8, IFNG, IKBKB, IKBKE, IL24, IRGM, ITGA3, ITGA6, ITGB1, ITGB4, ITPR1, KIF5B, KLHL24, LAMP1, LAMP2, MAP1LC3A, MAP1LC3B, MAP1LC3C, MAP2K7, MAPK1, MAPK3, MAPK8, MAPK8IP1, MAPK9, MBTPS2, MLST8, MTMR14, MTOR, MYC, NAF1, NAMPT, NBR1, NCKAP1, NFE2L2, NFKB1, NKX2-3, NLRC4, NPC1, NRG1, NRG2, NRG3, P4HB, PARP1, PEA15, PELP1, PEX14, PEX3, PIK3C3, PIK3R4, PINK1, PPP1R15A, PRKAB1, PRKAR1A, PRKCD, PRKCQ, PRKN, PTEN, PTK6, RAB11A, RAB1A, RAB24, RAB33B, RAB5A, RAB7A, RAC1, RACK1, RAF1, RB1, RB1CC1, RELA, RGS19, RHEB, RPS6KB1, RPTOR, RUBCN, SAR1A, SERPINA1, SESN2, SH3GLB1, SIRT1, SIRT2, SPHK1, SPNS1, SQSTM1, ST13, STK11, SUPT20H, TBK1, TM9SF1, TMEM74, TNFSF10, TP53, TP53INP2, TP63, TP73, TSC1, TSC2, TUSC1, ULK1, ULK2, ULK3, USP10, UVRAG, VAMP3, VAMP7, VEGFA, VMP1, WDFY3, WDR45, WDR45B, WIPI1, WIPI2, ZFYVE1

Column: 12935_2021_2073_MOESM6_ESM.xlsx-Additional_file_6-gene
Caption: P < 0.05 and FDR < 0.25, as shown in Additional file 7: Figure S**6**  Additional file 6. Detailed results of GSEA enrichment analysis
Genes (8): ATG4C, ATG4D, HGS, KLHL24, SERPINA1, SUPT20H, TP73, VAMP7

Column: 12935_2021_2073_MOESM4_ESM.xlsx-Additional_file_4-gene
Caption: normal samples (Additional file 7: Figure S1a), all DEARGs were represented in Additional file **4**  Additional file 4. 53 differently expressed ARGs (DEARGs) in CC
Genes (53): APOL1, ATG16L2, ATG2B, ATG9B, BAK1, BAX, BCL2, BID, BIRC5, CASP1, CASP3, CASP8, CDKN2A, CLN3, DLC1, EIF4EBP1, EIF4G1, ERBB2, ERN1, FOXO1, FOXO3, GABARAP, GABARAPL1, GAPDH, GRID1, HSPA5, HSPA8, HSPB8, IFNG, IKBKE, IL24, ITGA3, ITGA6, ITGB4, ITPR1, MAP1LC3A, MAP1LC3C, NKX2-3, NLRC4, NRG2, P4HB, PARP1, PINK1, PRKCQ, PTEN, RAB24, RGS19, SPHK1, SPNS1, TM9SF1, TNFSF10, TP53, TP73

Column: 12935_2021_2073_MOESM3_ESM.xlsx-Additional_file_3-gene
Caption: To detect certain risk signatures(ATG4C, ATG4D, CD46, TP7**3**)  Additional file 3. Primer sequence for qPCR
Genes (7): ATG4C, ATG4D, CD46, GAPDH, HSPB8, SERPINA1, TP73
